Paper: PMC10686866
Gene lists read by software from the paper's tables and supplementary files (Rummagene). Names were converted to human gene symbols, whatever the organism studied; row order is not kept.

Column: mmc2.xlsx-Sheet1-The_univariate_Cox_analysis_of_IRGs
Caption: Multimedia component 2
Genes (372): ABCB1, ABCB11, ABCB4, ABCD1, ACE, ADA, ADAM17, ADAR, ADIPOQ, ADRB2, AGER, AIRE, AKT1, ALB, ALOX15, ALOX5, ANXA1, APOA1, APOE, ARPC1B, ATG16L1, AZU1, BACH2, BCL2, BDNF, BLK, BPI, BTNL2, C3, C4A, C5, CALCA, CAPN5, CARD8, CASP1, CASP10, CASP3, CASP8, CASR, CAT, CCL11, CCL13, CCL2, CCL20, CCL3, CCL4, CCL5, CCR1, CCR3, CCR5, CCR6, CCR7, CD14, CD163, CD19, CD274, CD28, CD36, CD4, CD40, CD40LG, CD44, CD55, CD79A, CD80, CD86, CD8A, CFTR, CHI3L1, CHUK, CIITA, COL17A1, COL7A1, CP, CR2, CRP, CRYAA, CSF1, CSF2, CSF3, CSTB, CTLA4, CTNNB1, CTSG, CX3CL1, CX3CR1, CXCL1, CXCL10, CXCL12, CXCL2, CXCL5, CXCL9, CXCR2, CXCR3, CXCR4, CYBA, CYBB, DEFB4A, DNASE1, DNASE1L3, EDN1, EGF, EGFR, ELANE, ENG, EPX, ERAP1, ETS1, F13A1, F2, F2RL1, F3, F5, FADD, FAS, FASLG, FCGR2A, FCGR2B, FCGR3B, FERMT1, FGF10, FGFR2, FGFR3, FLG, FOXP3, GAPDH, GJB2, GNE, GPR35, GPT, GZMB, HAMP, HAVCR2, HFE, HIF1A, HMGB1, HMOX1, HP, HSD3B7, HSPD1, ICAM1, ICOSLG, IFIH1, IFNA1, IFNG, IFNGR1, IGF1, IKBKB, IKBKG, IL10, IL10RA, IL10RB, IL12A, IL12B, IL12RB1, IL13, IL15, IL16, IL17A, IL17F, IL17RA, IL18, IL1A, IL1B, IL1R1, IL1RAPL2, IL1RN, IL2, IL21, IL22, IL23A, IL23R, IL2RA, IL2RB, IL33, IL4, IL4R, IL5, IL6, IL6R, IL6ST, IL7, IL9, INS, IRAK1, IRF1, IRF3, IRF5, IRGM, ITGAM, ITGB2, ITGB4, JAK1, JAK2, JUN, KLRC4, KNG1, KRT7, LAMA3, LAMB3, LAMC2, LBP, LCN2, LEP, LGALS3, LPIN2, LPL, LRP1, LTA, LTF, MAPK1, MAPK14, MAPK8, MBL2, MBTPS2, MECP2, MEFV, MIF, MME, MMEL1, MMP1, MMP13, MMP2, MMP3, MMP8, MMP9, MPO, MST1, MTHFR, MUC1, MUC5B, MUC7, MVK, MYD88, NAMPT, NCF1, NCF2, NCF4, NFE2L2, NFKB1, NFKB2, NFKBIA, NLRC4, NLRP1, NLRP12, NLRP3, NOD1, NOD2, NOS2, NOS3, NPM1, NPPB, NR1H2, NR1H3, NR1H4, NR3C1, PADI4, PDCD1, PIK3CA, PIK3CD, PIK3CG, PLA2G2A, PLA2G7, PLAT, PLCG2, PLG, POLA1, PON1, POU2AF1, PPARA, PPARG, PRF1, PRKCD, PRKCQ, PRSS1, PRTN3, PSMB4, PSMB8, PSTPIP1, PTGS1, PTGS2, PTPN22, PTX3, PYCARD, RARRES2, RASGRP1, REL, RELA, RETN, RIPK1, RNASE3, S100A12, S100A8, S100A9, SAA1, SAA4, SAMHD1, SCGB1A1, SELE, SELL, SELP, SELPLG, SEMA4D, SERPINA1, SERPINA3, SERPINB1, SERPINC1, SERPINE1, SFTPC, SFTPD, SH2D1A, SIRT1, SLC22A4, SLC37A4, SLC9A3, SLPI, SOCS1, SOCS3, SPINK1, SPP1, SRC, SREBF1, STAT1, STAT3, STAT4, SYK, TAB2, TAC1, TBK1, TBX21, TCF4, TERT, TF, TGFB1, TGFB2, THBD, TIMP1, TLR1, TLR2, TLR3, TLR4, TLR7, TLR8, TLR9, TNF, TNFAIP3, TNFAIP6, TNFRSF11B, TNFRSF1A, TNFRSF1B, TNFSF11, TNFSF12, TNFSF13B, TNFSF15, TNFSF4, TNIP1, TP53, TRAF6, TREX1, TSLP, TTR, TYK2, UBA1, UBAC2, UBE2L3, VCAM1, VDR, VEGFA, VWF, WAS, XIAP, ZEB1
